Paper: PMC8063054
Gene lists read by software from the paper's tables and supplementary files (Rummagene). Names were converted to human gene symbols, whatever the organism studied; row order is not kept.

Column: Table_2.xlsx-Sheet1-Table_S2_Microglial_signature_genes_in_this_study
Caption: and 42 microglial genes from McQuade and Blurton-Jones's study (McQuade and Blurton-Jones, 2019) (See **Supplementary Table 2**)  Microglia signature genes in this study  Click here for additional data file
Genes (758): LAPTM5 CLU MIS18BP1 P2RY6 PLK3 WNT5A ITGB3 HCLS1 FCGBP ST6GAL1 TENT5A CYBB TRIM38 TMPPE LRRK1 FMNL3 ITPRIPL2 RAPGEF6 SPPL2A FGL1 ITGB7 TLR4 FGD2 NCF4 ZNF90 BACH1 TMEM273 APBB1IP ITGAL GPR65 HMOX1 ZNF100 P2RY13 TNF FCGR3B PVR APOC2 PLA2G4A STX11 DENND2D RASAL3 ANXA2R CYTL1 MERTK SIGLEC5 IL6R ZC3H12D RREB1 SRGAP2B GAL3ST4 CEBPA RYR1 CABP4 HK3 PCED1B TNFSF8 LPAR2 GNGT2 ANKRD44 C1QA ITGAM SFMBT2 N4BP2 C5AR2 MEF2C SLC2A9 LCP2 NABP1 ZNF267 CD37 SASH3 TLR6 LAIR1 LMNTD2 CEACAM21 CCL4 MSH5 LILRB2 ABHD15 FERMT2 RAB39A ADA2 TLR3 ADGRE2 CCR5 IGF2BP3 RELB ZNF217 CD1D GCNT2 RHOH CCL3 CTLA4 TVP23C LY86 BCO2 C16orf54 SINHCAF TREML2 SLFN12 CD300LB CD274 CCR1 ERAP2 ZNF124 POMK FMO4 CLEC7A CEACAM19 OLFML3 DYNLT4 EPSTI1 SYK SKIL APOBR LY75 BTBD19 SP140L RIPK3 CARD9 IL1B OTULINL FERMT3 C3 MAMDC2 CISH LIPC FOLR2 LIPG NRROS LRRC25 CASP4 IL16 SLCO2B1 TLR1 CCL20 PLAG1 FKBP5 CCDC18 ADAP2 SPTLC3 FBP1 MYO7A CD300LF RHBDF2 CD2AP DSC2 JAK3 OR52N4 CARD6 APOC1 TREM2 TGFBR2 CMTM7 RCN3 EVI2B ZC3H12A PLD1 FOSB OLFML2B CLEC4A APOBEC3G TMEM255B ADAMTSL4 OSM TRAPPC6A SLC37A2 SAMSN1 APOC4 RNASE3 CIITA ARL11 CMKLR1 MISFA TOMM40 HHEX HAMP IGSF10 CYP2S1 IER3 SLC16A3 ABCA1 PIK3AP1 WDFY4 CEP295NL ZNF888 LILRB3 IL13RA1 SP110 IL4I1 STEAP3 CGAS MMRN1 TNFRSF13C BHLHE41 FUT4 NECTIN2 ANKRD22 SIGLEC9 CIMAP1B TNFRSF10A FAM111A ASXL2 ITGB2 PTGS2 TFCP2L1 CLEC2D TRAF3IP3 HK2 IL12RB1 LY96 MICB HPGDS TUT7 CCRL2 IL1RN BTK CXCL8 TNFRSF12A SLA ZNF600 PARP14 GIMAP2 SP100 DIAPH2 TRIM6-TRIM34 IL15RA PLAC8 DAPP1 NHLRC2 CTSS KCNMB1 REEP4 RUNX1 CFAP74 DSG2 SOCS6 ARRDC5 TAS2R5 DPP4 MSLN ADAM10 APOBEC3C BLNK NLRP1 IRAG2 KCNE3 TASL JAK2 AGAP5 MAP4K1 ALOX5 ARHGAP9 THEMIS2 RNF213 RNF122 STAB1 ATM C1QC KCNQ1 CD14 CCL4L2 CASS4 TMEM150B ITGAX MKNK1 H2AC8 PLA2G7 MPEG1 SIGLEC7 HLA-DMB ARHGAP25 IL2RG CD93 MILR1 C2 C19orf38 PARP15 TMEM86A FCGR3A DDI2 RIN1 MGAT4A C3AR1 TIGD4 SLC2A5 RUBCNL NFAM1 KANTR ARHGAP27 LNPEP GPRIN3 BNC2 TMIGD3 ZCWPW1 SYT6 DENND3 TCIRG1 NLRC5 RAB38 HLA-DRB5 AANAT MS4A6A TIMM23B IL1A RNASET2 HAVCR2 PYGL HLX RGS1 HACD4 FAM180B TNFRSF11A DPEP2 FANCD2 VSIG4 SIGLEC11 ACRBP ATP7A DOCK11 KCTD12 PIK3CG CREB3L2 TMIGD2 CASP8 DLEC1 ELF4 SLC67A1 EBLN2 RNF125 BIN2 TLR5 TGFBR1 POC1B-GALNT4 LPAR5 RASSF10 GALNT4 BTAF1 IFNLR1 GBGT1 RESF1 IGSF6 PLCB2 ZNF816-ZNF321P SIGLEC14 HPSE SPATA13 UNC93B1 PTCRA IL18 ABI3 SLC17A9 CPED1 WNT2B CPVL LRCH1 PDCD1LG2 PDE3B HSPA1B KAT8 PPP1R37 TTF2 NFKBIZ PTK2B TNFRSF10C PEAK3 HLA-DPA1 C1orf162 TAGAP HCK CSF1R IKBKE ERP27 PLAUR TNFRSF1B FRRS1 CD86 INKA1 CYFIP1 ZFHX3 COLGALT1 SERPINA1 LPCAT2 SERPINB9 SIGLEC8 STAMBPL1 TREML1 PTAFR APOE SP140 TLR7 RGS18 SH2B3 SUMO4 B3GNT5 DPYS PLBD1 LAT2 XIRP1 PIK3R5 HLA-DQA1 P2RY12 CYTH4 ATP11C STAT5A LTB4R2 ITPRIPL1 PSTPIP2 ADPGK BLOC1S3 DHRS9 SPN TOR4A KLHL6 VENTX CD68 TMEM236 GLIPR1 LCP1 H2BC18 SFT2D2 C5orf58 CCL4L1 SOAT1 BIN1 LILRB1 NAGA SLC4A7 NFATC2 CYTIP IKBIP ACKR2 CCDC200 MYO1G ADCY7 NCF2 PRRG4 ZBTB37 IRAK3 MARK4 EBI3 MSR1 GHRL ARID3A UHRF1 NFKBID CD84 FHOD1 TYMP TNFSF18 TBXAS1 H2AC20 PTPRJ CAPNS2 MMP14 VNN2 RBM47 LYZ MAP3K8 ACP3 ZNRF2 ASGR2 BMP2K FCGR2A SYTL3 LILRB4 STING1 MRC1 GAPT NCKAP1L OSCAR PLCG2 NPL IFI30 KBTBD8 CCL3L1 PICALM CTSC BCKDK SAMD9L STARD5 MYO1F NLRP3 ALPK1 SGK1 ACSM5 SFXN2 CACNA2D4 SPI1 SOWAHD DZIP1L GIMAP8 NLRC4 TAL1 EGR2 CLDN7 MNDA ZNF141 CLEC17A LILRA4 TMEM156 CD4 DEF6 P3H2 NUAK2 HTR2B RPS6KA1 S100Z ZNF816 KBTBD12 SAMD9 STK26 ERN1 EMB MS4A4A SIRPB2 SCIN PRDM1 ARHGAP30 TBX19 SERPINF2 GAB2 SELPLG CCDC88B DISP1 HLA-DQB1 CLCN5 HLA-DOA ZNF846 MLKL AOAH GPR132 CNTRL LYVE1 ADGRG5 IL4R RNASE2 IFI16 USP53 HFE CEP135 H4C5 SLC1A5 ZNF808 TRIM22 SIGLEC10 DOCK8 TYROBP FIRRM SELL MRC2 RNF149 RGS2 C1QB PRAM1 TNFAIP3 MR1 LYL1 RUNX2 FCGR2C ZNF85 IKZF1 ADPRH SMIM35 ZNF121 HLA-DRA ATP8B4 BCL3 CSF2RB COL8A2 ADORA3 TBC1D2B ZNF660 A2M HSPA6 FPR2 TNFRSF10D KYNU LHFPL2 ADAM28 CELF1 CLEC5A TMC8 MAF CCL3L3 CARD14 ST14 CX3CR1 PLEK IER5 ABCB4 SPNS3 FGD3 DAB2 STXBP2 FGF20 PTPRC HLA-DMA IFNGR1 PIK3R6 FCAR CD53 IL1RAP ZFP36L2 GMIP BMF IL10 CASP10 CDCP1 CD180 PAG1 SORL1 NCF1 FPR1 IRF8 NAIP CC2D2B TNFSF13B SLC60A2 GPR34 PLD4 USP6 NBPF8 OTUD1 ZBTB26 DOCK2 MYOF REL OAS1 PARVG FCGR1A TMEM154 KCNJ5 SIGLEC16 PTGS1 TFEC PLVAP TLDC2 PLXDC2 KCNK6 ARL5C EML4 OXER1 SLC16A5 CXCL16 CCDC134 CHEK2 INPP5D CYSLTR1 TLR2 FGL2 F2RL1 TNFRSF10B BCL2A1 PATL2 TIFA SH3TC1 CD226 IL10RA TEP1 SUSD3 ARHGAP4 KCNK13 MS4A14 PALD1 CD300C FYB1 LPAR6 CARD11 CH25H CSF3R TSSK4 DDX60L UBA7 FFAR4 RGL3 H2AC7 RTTN PLAU GPR160 C5AR1 SLC7A7 MYC ELF1 LILRA1 ABCC4 PROX2 CLEC19A ALOX5AP ITGA9 ZMYND15 TMEM119 SCIMP PUS10 DENND1C MAML3 ADRB2 SPP1 CLPTM1 WAS HAVCR1 CD300A CD58 LRCH3 PTPN6 SUCNR1 HLA-DRB1 TRIM34 TLR10 M1AP HELB EDA2R RASGRP4 GPR183 FAM177B CD33 GAB3 ANG SIRPB1 NIBAN1 APOBEC3F CD83 ARHGAP15 VAV1 H2AC21 B4GALT1 CMTM6 IRF5 CASP1 TLR8 TMEM106A PTGER4 CR1 LILRA2 LTB4R MX2 LILRA6 MS4A7 CD69 ST8SIA4 PPP1R3B RNFT1 SNX20 IL17RA NCMAP H3C4 DOK3 SSH2 ZNF460 GPR84 TMEM52B IRAK2 SUSD6 SLC11A1 OLR1 RPGRIP1 RNASE6 BCAM

Column: Table_6.xlsx-Sheet1-Table_S6_Overlapping_genes_between_iMG_cells_and_Ryan_et_al_s_data_or_Ref_hMG_and_Ryan_et_al_s_data
Caption: MDMi (human monocyte-derived microglia-like cells) from Ryan et al.'s group (Ryan et al., 2017) (**Supplementary Table 6**)  Overlapping genes between iMG cells and Ryan et al.'s data or Ref_hMG and Ryan et al.'s data  Click here for additional data file
Genes (36): LTBR HAAO P2RX7 RGS1 NUP160 JAZF1 TREML4 DAB2 SYK CD37 C1QB ZBTB46 CD33 BIN1 CR1 MS4A4A CARD11 TNFRSF1A RHBDF2 ITGAM PROS1 GAK SLAMF7 TREM2 IRF8 LRRC37A STAT3 PERP IQGAP1 PILRB INPP5F TREM1 JAK2 EEF1AKMT3 CD40 LRRK2
